Paper: PMC2920619
Source: Rummagene, which extracts columns of genes from supplementary tables. Genes are given as human symbols even where the study used another organism, and not in the table's order.

Column: v1.xml-Table_1-Receptor
Genes (8): P2RY1, P2RY11, P2RY12, P2RY14, P2RY13, P2RY4, P2RY2, P2RY6
